Gene lists read by software from the paper's tables and supplementary files (Rummagene). Names were converted to human gene symbols, whatever the organism studied; row order is not kept.

Genes (6): MYC, AR, FBP1, TERF1, XPC, CD274
Column: v1.xml-TABLE_2-Regulated_substrates

Genes (5): USP22, USP10, USP4, USP7, USP35
Column: v1.xml-TABLE_6-DUB

Genes (10): USP14, USP51, USP28, USP47, USP9X, USP21, USP27X, USP13, USP8, USP1
Column: v1.xml-TABLE_7-DUB

Paper: PMC13601928
